Gene lists read by software from the paper's tables and supplementary files (Rummagene). Names were converted to human gene symbols, whatever the organism studied; row order is not kept.

Genes (2168): NME8, SLC6A13, WNT2, NDUFB3, MYO9B, CAPRIN2, PHF13, TNFRSF1B, NR4A2, IL5, DAND5, BRCC3, RIMS1, GDF10, AKR1E2, ADGRL1, SKIL, DNAJB2, TMBIM6, EIF4A3, ACTL6A, SDHAF2, TCF7L1, LIMS1, EOGT, CD14, RPE65, OR10J1, AURKA, SACM1L, SCN11A, NDUFS4, DCTN2, PAWR, CTTN, PPP2CA, WNT5B, OVGP1, IGL, CHMP4A, DUSP10, TNFRSF4, NUDT10, RSPO3, RASGRF2, SLC22A16, CLIC4, UBE2J1, DPYSL2, DNMT1, EPO, RPA1, EDNRB, ZBTB17, SRP72, GIPR, AURKC, PLA2G4F, HDAC9, STAT5B, IL10RA, OR8U9, UBA52, NDFIP1, MPP7, FFAR1, KITLG, ATP5IF1, SLC15A4, SERPINA1, LY6D, GABRA5, RPL10, ZNF268, LAS1L, OR5B3, KEAP1, RAD51AP1, BNIP3, WNT11, FOXC1, SUFU, PICK1, CYP4F3, TPM1, PLCE1, BCHE, SLC25A37, H4C4, SFRP4, HCLS1, NDUFA2, ADCY8, PIGK, RNPEPL1, LRRK2, GRIK4, NMT1, FBXO3, CRY2, LHFPL5, KCNJ10, PPP2R5B, TUBGCP5, MPST, STK11, CLN5, CTR9, ATP6V0D1, NOD2, CYP4F8, BMP5, WNT10B, HNRNPF, AKAP4, CD3E, CSK, ISYNA1, UCN, CLTCL1, PNPLA8, KLK3, GGA3, XCL1, RYR2, PDPK1, PLA2G4E, CD3D, HLA-G, TCF3, YWHAE, SOCS1, EFNA5, PHF1, PCCB, PLIN1, BCL2L12, ITIH6, NKD1, THBS4, PALS1, ELN, GIGYF2, IL1B, BRAF, DLGAP5, PCARE, ALAS2, AKR1B1, SORBS2, CATSPER4, PTRH2, NFKBIA, DNAJC2, PPIG, RARA, EFEMP2, SLC16A10, CHRNB1, RARB, YWHAB, CASP9, FOXF1, GABRG2, AARS1, NKX2-5, CCL14, XAF1, TBC1D22A, PSAP, RHOH, SCN1A, BAIAP2, MYH8, KIF20B, RGS2, NAA10, SERPINI2, FOSB, TK2, PPP1R26, HSP90AB1, ALDH4A1, ALKBH8, NR0B1, KLK7, COLEC10, WAPL, PSMB4, LRP1, RNASE2, ATP5MC3, RPL7, CPXM2, BCO2, CATSPERD, TH, NEUROG3, CAMKK2, PRKACG, MYO7A, APEX1, BMP6, MORC3, HLA-DQA2, ENC1, DNASE1L1, LCE4A, DDX11, NTRK2, ANXA5, AAAS, CD34, SWAP70, CERS1, ATG5, UGT2B17, FAM161A, FABP3, JAM3, GHR, ANK3, GOSR2, IRX1, PLLP, MGMT, PCYT1B, ADA, TRMT11, SLC8A1, NR2C2, PTAR1, IQGAP1, POLD1, NCR3, NPSR1, GNB3, APOE, KCTD13, ITGB8, BSN, CHRD, PLCG1, DAB2IP, BCL3, USP8, SLC18A1, COL4A2, DLX2, IFNA5, MSH6, NCK1, IRF8, GPC2, POLR2G, JAK3, HID1, MCM3AP, TNKS, PHF12, PSPH, CCKAR, NSD2, ZNF580, CD6, HGF, GJB1, TNFAIP3, SLC38A2, AFMID, RAB7A, FBXO24, NDUFAF5, VSX1, B3GNT4, INPP5D, PINK1, EPS8, UTS2, STEAP4, SYNJ1, SLIT3, NSF, GPS2, DPEP1, IGF2, PSMB5, WNT5A, SCGB1A1, VASH1, GRIA1, ENPP2, HAMP, MAGI2, SHH, PDGFRA, RBBP5, DHTKD1, KRTAP5-2, MMP13, SMAD4, DDB1, ATF6, RPL19, SLC24A5, UTRN, SUPV3L1, ADCY6, CCL2, TNFSF11, ADCY9, RAB2A, PKN1, TMLHE, FAF1, IFNG, CORO1C, GNAS, COL13A1, ITSN1, NOP58, KERA, MEIS1, CYP7B1, AKT1, SLC6A12, TLR10, GAL, NUP37, PRKD2, STN1, OGDHL, HTR5A, SV2C, SV2A, LGALS9, PRKCI, HIF1A, TP73, ATP5MF, NKX2-6, SCN4A, ADAMTS13, LMOD3, FXN, HFM1, BAG6, DNM3, OMD, ARHGEF10, NDC80, NOG, HOXB3, IKBKG, AMY1A, CLDN16, RNASE1, H2AX, AFAP1L2, PLCB3, RBP4, RNF146, RPS6KA1, PTEN, CNP, DAG1, WNT6, PIAS2, CLGN, PPFIA4, GSN, LIMK1, H4C12, TUBE1, MAPK14, SLC25A20, MIB1, ELL3, TTR, PLK2, RBBP8, PORCN, SART1, PIK3R3, URB2, MEF2C, GPER1, MET, IFNE, GLUL, MYO1C, TRIM39, NDUFAF2, INHA, SORBS3, PROM2, BCL11A, SH3GLB1, PTK2B, ZKSCAN4, RAC3, CTH, BAZ1B, CALM1, DCP1B, SMARCC1, TMEM184A, NLGN1, TIGIT, CLIC5, AUH, ZNF354A, IQCN, NANS, ATRIP, SNX8, NEDD4L, NMUR1, AMOTL1, TSC1, CDC45, CUX1, MDM2, GLI2, PSME1, VPS9D1, CXCL12, PSMD5, ASS1, N4BP1, NRG1, FGF23, MAOA, CD59, CLEC4A, VEGFA, CYP1A2, SLC39A5, SESN1, AP2M1, NODAL, CASP3, MAPK7, AXL, ADRA2C, HUWE1, DNASE2B, CACNA1E, NACC2, VDAC2, IBTK, GRB2, CERT1, CDC26, NPC1L1, PNLIPRP2, CCND1, PSMB9, FAM76A, IRF2BPL, HCFC1, TMED2, AQP1, CDH13, CABP1, FGF20, CAPG, TEX261, PTGS2, H2BC5, FOXO3, TOMM70, NECTIN1, IL23R, MID1IP1, HAVCR2, PDZD11, HLA-DRB5, EPHA2, DTNBP1, GATA1, MYLK2, HOXC13, PLCZ1, BICD1, LHX1, SLC4A2, LYN, PLA2G10, RANBP2, COX6A1, GADD45GIP1, GAS6, DCC, HMX2, GCK, HMGCR, TRADD, ICMT, CYB5R4, RNF14, C1S, SATB1, SEMA7A, EIF4G1, CD4, SLC9A2, TBX2, CXCL16, ACAD11, SIGMAR1, CHST5, KCNC1, PIK3R2, LOXL1, RNF181, C1RL, FKBP1A, PLA2G4A, FADS2, NUP107, CYP2D6, IL36R, IL17RA, ULK1, SMAD7, HNRNPH2, RBFOX3, RALGDS, BID, GJA5, SLC8A3, CYFIP2, CHD1L, NRP1, ITGAX, NONO, MBP, FKBP4, PTGER4, IRF4, ALYREF, KMO, WNK2, TRIO, PDE4D, ARHGAP6, ZACN, H4C6, MARCKS, PACRG, FOXM1, ZMYND8, CHRNB2, DOCK2, CD3G, EDNRA, CD163L1, CD74, CTNND2, MYOCD, RPL18, PLPP7, TLR4, GLYR1, BCL2, SMPDL3B, CHSY3, EGFR, LEO1, RAF1, PBXIP1, VLDLR, HIP1, ADK, ASAH2B, OVOL2, SMAD6, SERPINF2, PRMT5, PLEK, NTS, PEX13, TRPC1, NEU3, LSM2, RAB6B, IGF2R, GLI1, BCAR1, MTMR2, HSPB1, TNNC2, AKAP3, TIMP2, RIPK3, DEFB105B, OVOL1, ATP8B2, NPFF, C1QTNF12, KPNB1, BUB1B, TBX20, GK, VAMP8, MYBPC3, CDS1, UBC, DXO, TMEM203, UGGT2, RAB35, SS18, CHRNA3, OR6B1, PPP2R1A, NUTF2, TLR3, SYCE3, DCXR, KDM8, SFN, TGM3, EHD1, MAST2, RPN1, HTR2B, XRCC1, SPTA1, RNF213, MYO5A, PPIAL4D, GSK3A, HS3ST3B1, SIRT4, DBR1, EIF2B4, PSMB2, PPP2R3C, ADH6, REG3A, MVB12A, JOSD1, BCL9L, HOXA3, PKM, HMGA1, IL34, FPR2, RPS28, NXF3, UQCRFS1, RTF1, ANKRD6, CLNS1A, BAZ2A, CACNA1D, MYG1, SNCA, ZC3HAV1, ACTN3, MTERF1, NEK6, CCDC22, PIRT, MBNL3, SLC31A1, ALMS1, POLR2J, CD86, FSTL3, FGF5, TNFSF13, CDC14A, RAB9A, BTN3A2, ZNF385A, CD28, SYNCRIP, PPA1, TAB1, CABIN1, H3C6, NDE1, MT3, RDH16, REV3L, PLCB1, PGM1, LAMP1, ITIH4, JUN, MMP9, PARP1, MAP1S, TUBA1A, NUDT4, CLTRN, ELOA, OPRL1, RALA, KAT2B, RAB31, KRT18, CDC25A, NUP214, FAS, SHMT2, CRHR2, GPAM, MECP2, MRPL28, PEX7, SYT15, CIDEA, ADRB2, PSME2, LAG3, GAST, NDRG2, IGBP1, SLC17A1, CAD, ECM2, PPIL3, NBN, GPHRA, SYT7, PRELID3B, GRPEL2, SPON2, GAP43, UBQLN2, GSTM1, EPHB6, H2BC26, STX16, SNN, PSIP1, GCN1, ZRANB1, HEY1, CTSG, CD8B, INSIG2, DLG3, WT1, PENK, FFAR3, ANAPC10, PTGER3, TERF1, ITGB7, GRIN2C, PEX5L, GABARAPL2, TESC, ENPP1, PSMA3, BTBD9, SMC5, LHX2, NAMPT, DLL1, NLRP11, NR1H4, FABP4, CACNA2D1, NDUFB4, PLP1, NBPF3, SLC35B3, TCTN1, RALGPS2, MAPK3, ANKRD27, MAP2K2, CITED2, TM7SF2, CR2, FGA, INPP5E, SPAG4, RBX1, SLC5A1, ITGAV, NEUROD1, DERL2, MRPS33, EPB41L5, UGT2B10, HSD3B2, GPR158, MATK, MAP6D1, RXRG, SNX18, NT5M, COL21A1, PDK4, SLC7A13, PDE1B, CYFIP1, WASF3, FZD5, PARK7, KRT6A, CTDP1, PPARD, VMP1, RNASEH2C, NAE1, SCD, ARHGEF6, SCX, TEAD4, HMOX1, OGDH, KLRK1, AKT2, QPCTL, SPAM1, STX2, GNB1, ALG6, GLRA1, XBP1, CD9, NPS, KIF11, AREG, F11R, TPM4, PLCG2, GRP, APAF1, INPP5F, CDC7, EZH1, HS3ST2, HACD3, CDHR2, IFNA17, ALDOC, CLCF1, NLRP1, RHOU, AIF1, BTG3, STX1A, VAMP2, TMEM100, BBS4, HLA-DPB1, GATA2, GRIK3, ZC3H12A, TRAF3, TSR1, CCDC40, MSTN, TRMT112, ADAMTS2, PDGFB, ANLN, POLA1, SMAD2, PCDHB2, GAD1, SLC25A16, RPLP1, LPCAT1, RBPJ, PAX2, PDE5A, STAB1, HEYL, SYT6, FLOT2, H2AC20, MIS18BP1, TTLL1, VIP, MAOB, FLNA, WWP2, TOR2A, E2F3, THBS3, TUB, PTK2, H1-4, RAB8B, ATRX, PKD1, BANP, CDC25C, PSEN2, RPS26, TENM2, PRKACA, SDHAF1, KCNJ4, PHOX2B, NUP35, ATP8A1, PLCD3, FOXB1, MOCS1, DPM3, SYN3, CSE1L, SHC2, RAD18, PTPN11, SP3, FZD4, SELENOP, NEUROG1, IFIT2, SLC1A5, MYCN, LUC7L3, CREB3L2, ATP7A, TGFA, EHHADH, CHMP7, AP1S1, TAB2, FLRT1, PSMC2, GCA, SLC13A3, GFRA4, KCNN3, ZNF189, TBX5, CCL4, MCOLN3, SLC26A8, MAPKAPK5, UQCRC1, GPAT4, ATP9A, TPCN2, NTAN1, CCL7, RHBDF2, GRN, SEMA3A, TFRC, GLRB, STK3, RSPH9, DELE1, PIM1, CXCR2, FCN1, RPS15A, SPIRE2, TCTN3, EPHX2, PRLR, PLN, HTR2A, EXTL3, ETV2, UBE2L3, SRD5A2, ATOH8, OR4B1, EPHA7, UROS, TNNC1, SELENOS, NDUFC2, NPY, PSMD10, RLN3, DUSP9, CXCL5, VANGL2, RAC2, CHRNA5, CDK6, TUBA4A, TGFB3, BTG1, CACNB4, CRY1, LDHA, TRAPPC10, GNAT1, GLS, MOGAT2, POLK, STRN, ADRB3, ABL1, LRFN1, EPHA3, HYAL3, ITGA6, ZNF346, DAB1, NOC4L, ARHGEF37, UNC13A, PROX1, SSTR4, IFITM3, TEC, DLL4, PRDM1, COX6A2, DHFR, ATP5PB, OIP5, C2CD4D, CCL25, RIC3, HELZ2, STRADA, ATF1, FBXW7, ACTC1, ACP2, MMP14, PIP5K1C, SPRY2, CNOT7, TNNI3, RFTN1, NOS1, SNRPB, UBQLN4, CAMK2D, TRPC6, AGT, IFT81, DAB2, SERPINA7, TWIST1, CCN4, KCNA1, CFB, SYT13, DMRTA1, NPBWR1, SOX2, NRCAM, CTNNB1, NAA60, GPC3, CLEC4E, ELP3, TNFRSF1A, CD274, ATM, HLA-DPA1, PRIM2, GEMIN5, PDXP, CXCL10, PAK5, PFKP, MIOS, MAPK8IP1, GAPDH, TRAF4, PTPN6, GNS, JHY, PRKACB, CDK4, PLAUR, IL9R, PDE3B, IFNA1, H2AC13, MED12, SRC, CTSE, KASH5, CAPN2, CHRM1, STX5, SYBU, TNR, PPP1R2, CRB2, FGF14, UBQLN1, UBE2W, ACAD8, CRH, OR52J3, ATF2, SNAI1, CAST, UAP1L1, ATP6V1B1, STRA8, GRIN1, DROSHA, ADGRF5, B3GNT3, FZD1, SLC26A3, TARBP2, ARNT, HRC, GRIK5, NUP62CL, FGR, TTPA, DNAJA3, TMEM38A, DDT, MFSD12, DOC2A, SMO, NOS1AP, LAMA5, IL6, MRPL52, PIK3CA, FARP1, ZMYND15, ACTR3B, MTOR, ERN2, PRG3, STAT3, FPGS, RHOA, CDC42, ACMSD, DHX33, NEUROD2, KRIT1, NPY2R, SBDS, MRPL11, RNF126, IL12B, DDB2, KCNJ11, BET1L, EIF3CL, EEA1, RELA, FGB, C9, COX10, RFTN2, TBCD, ATP4A, FKBP14, FOXN1, TLR2, SLC35B1, SIN3A, GDAP1, RGS11, IGFBP5, NKX2-3, ENSA, H4C9, KIF18A, ZKSCAN3, ATG4B, CUL7, CHD8, IFNA21, OR4D10, PIK3C2A, TNIP2, DDX1, ACOXL, CALCR, TPR, RPS9, SEMA3F, SF3A2, EGR1, PGK1, SHANK3, GDI1, SHC4, P2RX3, SHC1, SLC9A4, DLG4, RPS7, NPEPPS, NFATC3, SLC35B2, DUOXA1, CHD4, NCOA6, IFNA2, OARD1, VSNL1, KLKB1, SLC24A4, TNF, BOC, CYP21A2, PDCD6, RILP, LBP, CSPP1, COL3A1, DGAT1, ATG14, PTCH1, IRF3, MEDAG, CARD16, GTF2H1, RPL22, SFRP1, PSMD7, MPHOSPH6, NEK5, DHRS3, PRKDC, BCL2L11, HNF4G, OGT, LCK, BEST2, PRKCG, S100A8, SLC17A4, PSMA2, NR1I3, NGF, KCNJ1, ITGA2B, PRKAA1, FOXD1, VEGFB, HES1, KCNB2, HES5, HEXB, SNRNP200, RPL21, SPAG9, HSP90AA1, RLBP1, PRKCD, PAH, NES, CSNK2A2, TSEN15, TOR1AIP1, MTREX, MAP2K3, HSPA4, PYCARD, MSH2, XRCC2, AKR1C2, HIP1R, PRKAG1, PTH, RGN, CD40LG, SALL3, INTS14, HPS6, SCIN, BMP15, GAL3ST3, MAP3K7, KDM4C, FHOD3, CNR1, DIXDC1, APOBEC3C, CSNK1D, FREM2, NDUFB8, ISG15, DLST, INO80, PLD6, GYG1, IL2RG, RGCC, MED17, USP1, CNOT10, ZNF570, PTGDR2, MRI1, FGF8, TGFB1, PDE6A, SLC22A6, TRIP4, APOF, KCNJ3, OTC, ETS1, UGT1A7, FGFR2, FERRY3, CENPE, HDAC6, KRAS, DSP, SOX11, HGS, NF1, ARID3B, AKR1C3, CDC42EP2, GABRA4, STK4, STX4, ACVR1, SLITRK6, ST6GALNAC3, SPINK5, HAPLN1, SH3BP2, TADA2B, KIF5A, LGR4, OBSCN, COX7A2L, H2AC15, KCNE3, SLC47A2, SLC1A4, SLC9A1, PLEKHB1, TRPC4, SOX17, SYTL5, TP53BP1, GPCPD1, FLT4, PRLHR, MESP1, PIN1, TUBB6, LAMTOR1, HASPIN, MRPL40, INSM1, MFN2, SLC6A1, TBX18, BRSK2, HDGF, TGFBRAP1, FBP1, TNFRSF10C, H2BC14, SRFBP1, CCNB1, DEFA1B, ACO1, NR4A3, SLC75A1, SGSM1, TRIB2, IDO1, STXBP1, P2RX5, TENT2, GNAQ, IGF1, UBE2C, CAMK2B, CCNE2, EYA1, TAS2R43, SCFD1, IRS1, TPRN, SCAMP3, ABCA2, ICA1, CACNA1A, SLC17A6, SLC6A3, CDK1, GATA6, FLT3, CCNE1, CNTNAP2, GCGR, TPM3, CYP2E1, PKDCC, ABCD3, IRF1, TRAF6, PFKFB3, TOB2, USP17L1, MAP4K2, OCSTAMP, YES1, PDE12, CBR1, IL4, BCL2L1, STIMATE, TEX101, RHOQ, FOXJ1, EID2, HHEX, TBXAS1, RDH13, TUBA1C, CFL1, LAMTOR4, ITGA5, CCL8, ASAP1, TRIM15, MYH14, YIPF5, GGT7, AMHR2, GLRX, MYZAP, GABRB1, GEN1, TUBA3D, URI1, SATB2, MRPS7, FGF2, CHPF2, PIK3CG, GLDC, SMC2, NOL3, ATP5F1B, PLXNB1, KIFC1, DDX4, CENPF, ADSS1, PHLDA3, SYT10, PLK1, SPATA31A5, UGT2B15, LRSAM1, BPI, RAB11FIP1, NUP155, MTNR1B, ARF1, UFD1, BATF, PSMC4, CCL19, GTF2H2, GDPD5, AKAP8L, SMARCA5, CSF2, AQR, MYF5, WASF2, PRMT1, RPA4, CTDNEP1, PDGFD, PDS5A, PERM1, CCL18, KDR, ACD, FASN, SLC13A4, MIXL1, NYNRIN, HNRNPK, GABRA3, GZF1, COL1A1, PTPN23, KRTAP5-4, NCOA7, ZNF473, AP3B1, PITX1, AFDN, CLN3, CAB39, KCNIP3, SST, POU4F2, CDC20, ANXA1, CREBBP, RPS6KA3, IL23A, CENPA, CAPN7, TAF13, HTR1F, SGPP1, H2BC12L, CEP70, MAPK8, ITGB3, POLR2B, SKP2, FN1, NRG4, PDGFRB, MCM5, ATG4D, SOST, EXOSC4, CLIC6, EEF2K, CYP2R1, SCTR, CCL17, SAP30, CTC1, CASP8, DPP6, TAS2R10, COMT, SLC35F6, EPM2A, HMGCL, PRKAR2B, COMMD7, SUMO1, KLC3, AGER, POLR2K, NLRP3, RPP21, SERPINA3, ESR1, WDR77, KLHDC3, ATP6V1C2, SH2B2, PBLD, PANK1, MAK, SYNGAP1, PNPLA6, PSMC1, HCN3, GUCA1C, GHRHR, UQCRQ, NMNAT2, DLX1, MIA, SLC4A3, ITGA10, NDUFB6, DCAF12, RBFOX1, TRIM6, CBR4, GPLD1, SLC5A6, FANCA, PEX6, SRSF10, NMUR2, GJA1, PTPRZ1, CARM1, TMF1, CLDN6, TCAP, RBPJL, CXCL8, THOC2, KLF4, ATP10D, CALM3, FGF10, CHST3, STX12, COL5A3, MAP4K5, RNF168, CHEK2, PARD3, HPGD, ITLN1, HAO1, PHF2, SETSIP, FYN, LMNA, AGTR2, ROS1, MMP19, CHAF1B, KIFAP3, AKAP6, CD209, BCL6, FLRT3, NPAS2, BAD, HES7, BMP8B, SLC17A9, GTF2H4, FGF9, CAMK1, BDKRB2, PDE1A, ERBB2, RAD54L, NRXN3, SEC14L2, EDN3, PLVAP, IGFBP2, GNG8, NTRK1, SLC37A4, HDAC1, INHBA, ADGRB3, AIM2, ARRDC3, CDKN1B, ADAM17, CREB3, KIZ, PFN1, RPL35, CDHR1, DERL3, TRPV4, PSMB8, FCN3, RBBP4, ACACA, PRPF38B, CCR2, MKI67, CHD7, AMPD2, ADCY3, IL20, APOA2, SPON1, DRD1, MACROH2A1, KIF26B, TGFBI, APC, WFS1, NUMB, EIF2S1, KIF1A, CCL21, GSS, ACVR1C, DDO, SUMF2, PALM, NTRK3, NOL9, ST3GAL5, AVP, ATP6V1E1, B4GALNT2, NR2E1, BTRC, PTGIR, VAMP7, CLOCK, SNAPIN, DMD, RIPK2, HCRTR1, INSR, TP63, PTPRO, MAD1L1, CDH3, CRKL, CSH2, SPCS3, BIRC6, TNFSF18, SMPD1, NDUFA8, CYCS, SERPINC1, ARID1A, MPG, IL1RAPL2, ARG1, KCNQ1, SMYD3, EGR2, FGD6, PUM1, DENND4C, CEP152, MAPK1, DNAJA1, TBK1, RBBP7, AGR2, CLASP1, FSHR, EXTL2, CCR7, PHB2, N4BP2L2, CPLX2, DPY19L2, BTG2, ATP2A1, BBC3, POLR2D, S100A9, JAKMIP1, STRA6, DRAXIN, RPGR, MAP3K13, IL2, F8, CCNH, GOT2, PIK3R1, YOD1, ADGRG6, PPP3CA, NFATC2, IL17RC, TRIM69, SS18L1, NTF4, NRAP, CHRM2, RBM11, AHCTF1, SRRM1, NCOR1, TNFRSF6B, WTAP, CNGB1, PSMD14, PIK3CB, NEDD4, SEMA4A, GRM7, WRN, DDR1, TBX3, DRD5, POP7, DALRD3, PLEKHM2, PLCB4, ABL2, ROBO2, KCNE5, SMUG1, NPFFR2, CDK5, FSTL4, AMH, NHERF1, SLC25A39, RSL1D1, MUCL1, RPS27A, APOH, EXOSC9, ACVR2B, NSD1, CHST4, ROCK2, DDX41, NFKBIB, BAX, ORC5, BRSK1, RPS29, DMC1, TNFRSF13C, SERINC5, ERAP2, EPHA4, PAFAH1B1, ARSB, UBB, PGK2, ODF2, CACNB3, PFDN5, DDX54, HMGA2, ILK, TIRAP, TCEA1, MCU, RYR1, HDAC7, WWTR1, PRMT2, EP300, IDH2, SRF, CCL5, PPP6R3, CD38, PARD6A, RAD51B, TGFBR1, GH1, CTF1, PRELID1, CCNA2, NUP188, LPIN2, EDN1, DNA2, CCR9, TBP, DLD, CORO1B, GABRG3, BPIFA1, FMN2, COL6A3, CHN1, NUP58, DRD2, LEF1, PLCB2, ATP5PD, LILRA1, ARIH1, APOC1, MRPL1, RAC1, RC3H1, ARL17B, CNIH2, VGF, CYP39A1, OR51B5, RORC, CTNS, ETNPPL, ACER2, PSMB6, MYLK, DYNC2H1, CX3CL1, CLCN6, TRPA1, BTC, KCNAB2, RAB3A, PTPRN2, AP5M1, SERPINB6, CEACAM1, PSMD11, TAOK1, CTNNA2, DRD4, CEBPB, RBM15, TSC2, SIRT1, TXLNA, PITX2, B3GNT7, CBLC, DUOXA2, PRC1, IL6ST, AURKB, RPS6KB1, GGCX, ATG7, DVL1, GUCY1B1, DPP9, NAGPA, SRSF4, NOS2, MYO1D, BCOR, STK16, ARL3, ATP6V1G3, ST8SIA1, ROGDI, USP9X, SLAMF1, NME3, PCDHA11, ATP1A1, PVALB, CIMAP2, PLSCR1, TLR7, PSMC5, NTN1, CATSPERG, MRPS6, RFX2, LOXL2, ATP6V1G2, NCOA2, ST14, PRKCZ, SYT11, VAMP3, TIAM2, CCN1, ANAPC1, HBP1, TEK, VCL, ANO3, ZFAND2B, BGN, HRAS, SYNJ2BP, SOX1, OR2G6, TIMP1, RFC4, MC5R, RPL29, GREM1, SLC28A3, RPL18A, RET, CAV3, RPL12, HDAC4, F11, MTPAP, ZDHHC21, NOL6, SLC23A1, POU5F1, DNM1, C3, PSMA7, KLHL20, FSCN1, F3, NKX6-2, EEF1A1, MKRN1, HOXD11, SYK, ATP6AP2, DDIT4, YBX1, WASL, EEFSEC, NCAN, PTPRM, SOX9, DISP1, CNTN2, CCL24, RPS6KA4, NFKBIE, DDIT3, SPN, DCUN1D3, SYT17, EVI5, SLC25A4, MAP3K8, NHLRC1, COL15A1, NOTCH1, AQP10, TMEM79, KCNJ2, HTT, CAPZA3, EIF2B5, KCNC2, NPNT, CD276, P2RX6, EIF6, ALOX12, SLC22A9, EIF4A2, VTN, ACTR2, CCK, EPYC, MEGF10, CACNG7, SLC25A1, PAQR7, LCE1C, TNP1, ADCY1, MUC17, ALDH3B1, WDPCP, GAB2, CCT4, PLIN2, TBC1D8, SERINC4, UBE2F, CYP26B1, ATP5ME, AGAP1, MEN1, HSF1, AACS, TRAF1, GATA3, ST3GAL6, AP3B2, RASAL3, ATP5PF, PCDH12, CDH2, PSG9, EXPH5, GOT1, KAT5, ENY2, AQP7, CEBPG, GNG11, TXK, CHRNA9, NRARP, ALOX15, PHOSPHO1, AXIN1, ECT2, AOX1, RTP3, PSMA5, PSMD6, HLA-DRB3, AHCY, OAS2, DPM1, MAD2L1, ECT2L, PSMD2, DGKQ, PATZ1, INS, H2BC15, CD40, HDC, G6PD, DDX19B, TDG, SLC7A8, MBL2, SPTBN4, FOS, ERBIN, SRSF5, RBP5, MICA, IFNB1, BMP7, ADCY7, SERPINB3, CAV1, NGFR, FABP1, MAPK9, FGF4, ATG3, HLA-B, DBF4B, LRP6, ROBO1, TET1, TOMM40L, HMGB1, GLI3, TPD52L1, SMPD2, ADAMTS5, KCNA5, INPP5J, DZIP1, CACNG4, TUBB2B, ABCC9, SPINK1, ADRA2A, ALG10B, SLC24A3, CFAP221, TMED1, NOB1, METTL21C, DYNLL1, APP, IL7R, FEZ1, EDN2, ASB2, SCN8A, MCRS1, VPS39, TGFB2, E2F1, PIKFYVE, TLR9, SLC26A7, YWHAG, PPAN, IFT140, WDR45, CHAD, KCNH8, SCN2B, ATP6V0A1, CHRM5, LRWD1, MUC1, KMT5A, MTRF1L, ZBTB16, VEGFC, SLC25A13, PARP3, BCL2L13, ATP1B1, HAP1, MAP2K1, ITGB1, FGF18, RPL26L1, MDK
Column: pone.0200003.s006.txt--ALDH9A1

Paper: PMC6049916 (part 11 of 145)
